Paper: PMC4186580
Source: Rummagene, which extracts columns of genes from supplementary tables. Genes are given as human symbols even where the study used another organism, and not in the table's order.

Column: ol-08-05-1937.nxml--Gene
Caption: and the specific annealing temperatures for the 15 genes and MLH1 are shown in **Table I**  Methylated primer sequences and annealing temperatures used in methylation-specific polymerase chain reactionp16hMLH1TIMP3MGMTTSP1CACNA1GCDH4H-CADGATA5RASSF1AHLTFHRKKIRREL2SLC13A5ID4TSLC1
Genes (14): GATA5, CADM1, RASSF1, SLC13A5, KIRREL2, ID4, MGMT, HRK, CALD1, TIMP3, CDH4, HLTF, MLH1, CACNA1G
